Paper: PMC12376537
Gene lists read by software from the paper's tables and supplementary files (Rummagene). Names were converted to human gene symbols, whatever the organism studied; row order is not kept.

Column: ADVS-12-e02627.nxml-Table_2-Symbol
Genes (7): BANF1 CCT2 CCT8 CLTC HNRNPK HSPA8 PSMC6
